Paper: PMC4923738
Gene lists read by software from the paper's tables and supplementary files (Rummagene). Names were converted to human gene symbols, whatever the organism studied; row order is not kept.

Column: jpd-5-2-jpd140507.nxml--Unnamed_0
Caption: of this complex disorder. Today, clinical genetic testing targeting the major known PD genes (**Table 1**)  Monogenic forms of Parkinson’s diseaseSNCALRRK2VPS35ParkinPINK1DJ-1ATP13A2PLA2G6FBXO7DNAJC6SYNJ1
Genes (9): PRKN LRRK2 PLA2G6 SNCA VPS35 FBXO7 PINK1 PARK7 ATP13A2
